Paper: PMC11774274
Gene lists read by software from the paper's tables and supplementary files (Rummagene). Names were converted to human gene symbols, whatever the organism studied; row order is not kept.

Column: REP-24-0317.nxml-Table_1-Gene
Genes (5): CYP19A1, FOXL2, FSHR, RPLP0, STAR

Column: supplementary_tables.xlsx-Sheet1-Unnamed_3
Genes (80): A2M, ACP3, ADAMTS20, ADGRE3, ADGRL4, ALDH1L2, ALG3, AMIGO3, ATP1B2, BCAT1, BCHE, BHLHE40, C1QTNF3, CD55, CDCP1, CLEC12B, CSTB, CTH, CXCL16, DHRS9, DUSP15, EGLN3, EHD2, EMP3, ERMAP, FABP3, FABP5, FKBP11, FKBP14, GMPPB, HIPK4, HSD11B1, IDH2, ITGA5, KRT8, LBH, LYVE1, MET, MFSD6, NGF, OTUB2, PDE1B, PDGFRB, PERP, PGM3, PHGDH, PLK2, PLPBP, PMM2, PMP22, PSPH, PYCR1, RGP1, RHOQ, SCN1B, SEC24D, SESN2, SFRP2, SLC16A5, SLC17A9, SLC1A4, SLC29A2, SLC38A4, SLC38A5, SLC39A10, SLC6A9, SLC7A11, SLC7A5, SRM, SRPX, SSTR1, STARD10, THSD1, TMEM184B, TPCN1, TREM1, TSKU, VAMP8, WNT2B, YARS1

Column: supplementary_tables.xlsx-Sheet2-Unnamed_3
Genes (9): ADAMTS9, GFRA1, GPX1, IL33, MT1A, MT1E, MT2A, PIM2, RGS6

Column: supplementary_tables.xlsx-Sheet3-Unnamed_3
Genes (92): ADAMTS1, ANKRD1, ANKRD55, ANO4, BMP2, BNIP3, BRINP1, CCDC80, CCN2, CD44, CEMIP, CIART, CNIH3, COL21A1, COXFA4L2, CREB3, CSRP3, CYP19A1, DDR1, DUSP6, EGR1, EML1, EPAS1, ETV5, EXOSC10, F5, FGFR1, FOXL2, FXYD6, FYN, GALNT18, GLDN, GPT, IER2, IER3, INPP5F, INSL3, ITPK1, JUNB, KCNJ2, KRT2, LPL, MBOAT1, MLLT11, MOB3B, NEDD9, NFIL3, NID2, NOS2, NUDT11, OLR1, PARM1, PCOLCE2, PDGFRA, PDLIM7, PELI2, PGF, PI15, PKIB, PLEK, PPEF1, PRSS23, PRSS35, PTGR1, PTHLH, PTPRD, PTPRN, PTX3, QRFPR, RASGRP3, RBPMS, RCAN1, SERINC5, SERPINB2, SLC16A6, SLC27A1, SLC28A2, SLC2A3, SLC35G1, SPRY2, SPRY3, STEAP1, SUSD4, SYN1, SYN3, SYNE2, TAGLN, TK1, TM4SF1, TRPM3, VASH1, ZKSCAN1
